Paper: PMC13519196
Gene lists read by software from the paper's tables and supplementary files (Rummagene). Names were converted to human gene symbols, whatever the organism studied; row order is not kept.

Column: sj-pdf-2-tah-10.1177_20406207261481214.pdf-3-Unnamed_0
Genes (5): C4A, C5, C6, C7, C9
